Paper: PMC5240021
Gene lists read by software from the paper's tables and supplementary files (Rummagene). Names were converted to human gene symbols, whatever the organism studied; row order is not kept.

Column: leu201683a.nxml--Oncogene
Caption: we previously identified in the IL7Ra, NF1, PTEN and AKT genes8, 16, 41, 42 (**Table 1**)  Mutations in the IL7R and its downstream activated molecules in 71 out of 146 pediatric T-ALL patientsMLLTLX3HOXASET-NUP214LYL1/LMO2CALM-AF10RUNX1-AFF3TLX1LMO2SIL-TAL1NKX2-5TAL2MEF2CLMO3NKX2—1TAL1MYCLMO1
Genes (11): TLX3, KMT2A, LMO2, TLX1, LMO1, LMO3, NKX2-5, MYC, TAL1, TAL2, MEF2C
